Paper: PMC12120717
Gene lists read by software from the paper's tables and supplementary files (Rummagene). Names were converted to human gene symbols, whatever the organism studied; row order is not kept.

Column: ADVS-12-2413508-s001.docx-1-Supplementary_Table_S2_siRNAs_used_in_this_study
Genes (16): CDX2, DLX1, DNMT1, DNMT3A, EN2, GBX2, HMX1, LHX1, LHX2, NKX2-1, NKX2-5, PAX6, POU4F1, TLX3, UHRF1, VAX1
